Paper: PMC5797798
Gene lists read by software from the paper's tables and supplementary files (Rummagene). Names were converted to human gene symbols, whatever the organism studied; row order is not kept.

Column: fnmol-11-00012.nxml--Genes
Caption: Table **1**  Table of the main genes involved in amyotrophic lateral sclerosis (adapted from http://alsod.iop.kcl.ac.uk/)SOD1ALS2 AlsineALS3SETXSPG11FUSALS7VAPBANGTARDBPFIG 4OPTNATXN2VCPUBQLN2SIGMAR1CHMP2BPFN1ERBB4HNRNPA1MATR3CHCHD10C9ORF72DCTN1SQSTM1UNC13ADAONEFHPRPHTAF15SPASTELP3LMNB1
Genes (28): ANG, ATXN2, CHCHD10, CHMP2B, DAO, DCTN1, ELP3, ERBB4, FUS, HNRNPA1, LMNB1, MATR3, NEFH, OPTN, PFN1, PRPH, SETX, SIGMAR1, SOD1, SPAST, SPG11, SQSTM1, TAF15, TARDBP, UBQLN2, UNC13A, VAPB, VCP
